Paper: PMC4770227
Gene lists read by software from the paper's tables and supplementary files (Rummagene). Names were converted to human gene symbols, whatever the organism studied; row order is not kept.

Column: supp_gkv1500_nar-02519-a-2015-File005.xlsx-Sheet1-Unnamed_2
Caption: SUPPLEMENTARY DATA
Genes (53): SRRM1 POLG SEC61A1 ZNG1B PNISR HNRNPA2B1 PTBP1 EIF5B NUP42 ILF3 PABPC3 JKAMP ST6GALNAC2 CSTPP1 PLEC PLD2 EIF4A2 TMX2 TMEM126B EBF1 CALM2 EP300 CLINT1 GSTCD YBX1 PUS3 SLC12A6 BOD1 LARP1 PKP4 HNRNPD ERRFI1 RPSA ATXN7 CMC2 EML4 MYCBP2 ATF7IP FKBP9 TENT4B TPGS2 ANKRD11 LUC7L TENM2 MGA RMP64 VIM WNK1 ASAP2 FANCI ADGRG1 KHDC4 KIF23

Column: supp_gkv1500_nar-02519-a-2015-File004.xlsx-Sheet1-Unnamed_2
Caption: SUPPLEMENTARY DATA
Genes (19): MELK CKLF PABPC1 MAP4 ANXA1 TGFB2 PUS3 EP300 PKP4 SRSF1 SMC2 CLINT1 MBNL1 KIF23 ERRFI1 SRSF3 DDX5 CHEK1 MAP4K4

Column: supp_gkv1500_nar-02519-a-2015-File007.xlsx-Sheet1-Unnamed_2
Caption: SUPPLEMENTARY DATA
Genes (37): ZNG1B PLEC CSTPP1 PTBP1 WNK1 MAP4K4 YBX1 SMC2 EIF4A2 PLD2 ASAP2 PKP4 CKLF EBF1 TPGS2 CLINT1 ATF7IP TENT4B EML4 GSTCD HNRNPD POLG TMEM126B TMX2 CMC2 EP300 MYCBP2 ATXN7 RMP64 KIF23 SEC61A1 SRRM1 ILF3 MGA NUP42 RPSA ST6GALNAC2

Column: supp_gkv1500_nar-02519-a-2015-File007.xlsx-Sheet2-Unnamed_2
Caption: SUPPLEMENTARY DATA
Genes (30): ILF3 RPSA CSTPP1 TMEM126B EP300 ZNG1B WNK1 MYCBP2 ASAP2 KIF23 SEC61A1 CKLF ATF7IP YBX1 TMX2 PKP4 ATXN7 CLINT1 ST6GALNAC2 CMC2 NUP42 POLG MGA EML4 PTBP1 TENT4B MAP4K4 PLD2 EBF1 PLEC

Column: supp_gkv1500_nar-02519-a-2015-File007.xlsx-Sheet3-Unnamed_3
Caption: SUPPLEMENTARY DATA
Genes (24): RMP64 SRRM1 EIF4A2 TENT4B ZNG1B ATXN7 ASAP2 EP300 ATF7IP MAP4K4 PKP4 CSTPP1 TMEM126B TPGS2 YBX1 CKLF SMC2 ILF3 KIF23 ST6GALNAC2 GSTCD HNRNPD NUP42 SEC61A1

Column: supp_gkv1500_nar-02519-a-2015-File006.xlsx-Sheet1-Unnamed_2
Caption: SUPPLEMENTARY DATA
Genes (60): SDC4 SLC12A2 ASAP2 PNLIPRP3 ADAM23 KLRC2 KIF20A CCNH TMEM71 SLC44A1 EPB41 DACT1 ESM1 IQGAP1 PBDC1 OR2Z1 UBAP2L KLRC3 VAT1L TEKT1 TYRP1 KBTBD12 PER3 HECTD2 EDIL3 TUBB2B ERRFI1 RAB13 NSUN7 AMPH ANTXR2 MRPL50 MYH15 ZMYM3 KBTBD8 SFN FGF1 SCD KATNBL1 ZNF419 KMT2A C8orf76 SCEL MMP1 DIXDC1 KRT15 SMIM19 ANXA1 TAF13 TGFB2 TNFAIP3 ZCCHC14 ALKBH8 FAM13C SPANXA1 NRAS RGS20 PTPN13 MYCT1 ANKRD1

Column: supp_gkv1500_nar-02519-a-2015-File008.xlsx-Sheet1-Table_S5_List_of_validated_SRSF3-dependent_alternative_RNA_splicing_events_and_gene_expression_changes_by_RT-PCR
Caption: SUPPLEMENTARY DATA
Genes (20): SMC2 CKLF PABPC1 PLD2 ERRFI1 PKP4 MAP4 NASP NUMB ANXA1 DDX5 CLINT1 KIF23 PUS3 CHEK1 TGFB2 EP300 MBNL1 MELK ILF3

Column: supp_gkv1500_nar-02519-a-2015-File009.xlsx-ANOVA_target-Unnamed_1
Caption: SUPPLEMENTARY DATA
Genes (111): GTF3C5 SLC31A1 ACTB MRPS10 NSD2 EWSR1 SEC13 IDH3B TMOD3 NCBP1 PPFIA1 ASPH STPG1 PNISR HMGN5 PDLIM5 ATXN2 MNAT1 PPP2R3C HNRNPA2B1 UQCRQ NUP54 NUMB DPAGT1 LRRFIP2 YTHDF2 TRERF1 OGA BAZ2B ANLN ATP5F1B CKLF DAP3 DHRS2 TMEM50A RPRD1A PFN2 MED21 FEN1 TSLIG2 DDX5 RESF1 NBPF14 MRPL18 SRSF1 LSM14A CD68 MELK ZDHHC7 CLU MAP4K4 QTRT2 ARL17B USP30 PRUNE1 AAAS ZBTB1 C11orf24 PABPC1 MBNL1 CHCHD3 CSNK2A1 NEDD4L PTMA HNRNPD NFX1 ILF3 PRELID1 NOL8 MAPKAP1 PKP4 ITFG1 SMC2 EIF4G2 PCCB TMEM258 SCAPER BCLAF1 MAX CHEK1 DCAF16 MKI67 RDH11 URI1 MYO1B ZFP36L1 MAST2 ACSL5 YTHDF3 NONO YBX1 SIGMAR1 MGA LGALS1 MTX2 MAP4 ZMYM4 GAPDH JAKMIP2 SEC31A ATP5MF RBMS3 ULBP2 ARHGAP12 NASP MTDH ACTN1 NCOA6 GDI2 OPA1 CDK11A

Column: supp_gkv1500_nar-02519-a-2015-File009.xlsx-Sheet1-Unnamed_2
Caption: SUPPLEMENTARY DATA
Genes (111): ACTB TMEM50A CD68 MELK TRERF1 MAX SMC2 MAP4 NFX1 ZBTB1 OGT LSM14A OPA1 HMGN5 STPG1 ITFG1 EWSR1 ATXN2 RBMS3 MAST2 CLU PABPC1 SCAPER ACTN1 ACSL5 MTX2 RESF1 C11orf24 QTRT2 DDX5 YTHDF2 GAPDH BCLAF1 DCAF16 AAAS MAPKAP1 NBPF14 HNRNPD YTHDF3 NCOA6 MYO1B USP30 CSNK2A1 PRELID1 ARL17B ZMYM4 EIF4G2 ULBP2 ATP5F1B NCBP1 NUP54 MRPS10 BAZ2B CDK11A SEC31A ASPH MBNL1 PCCB CKLF PFN2 SEC13 PKP4 TSLIG2 ZFP36L1 OGA RDH11 NSD2 URI1 GDI2 NONO HNRNPA2B1 NASP NEDD4L ATP5MF DAP3 PPP2R3C ILF3 YBX1 PPFIA1 GLG1 ARHGAP12 ZDHHC7 TMEM258 PTMA MKI67 PDLIM5 ANLN DHRS2 JAKMIP2 MED21 UQCRQ CHEK1 PNISR FEN1 TMOD3 IDH3B MGA NOL8 CHCHD3 DPAGT1 NUMB MRPL18 PRUNE1 GTF3C5 LGALS1 RPRD1A MNAT1 SIGMAR1 MTDH LRRFIP2 SLC31A1

Column: supp_gkv1500_nar-02519-a-2015-File009.xlsx-Sheet2-Symbol
Caption: SUPPLEMENTARY DATA
Genes (122): DAP3 LSM14A PPP2R3C LGALS1 BOD1 MRPL18 OGT EML4 SEC13 DCAF16 TRERF1 ATP5MF PTMA QTRT2 MAPKAP1 NONO TPGS2 SLC31A1 MGA YTHDF2 PNISR DDX5 KIF23 BAZ2B STPG1 SIGMAR1 MAST2 NUP54 TMX2 PRELID1 TMOD3 ASPH MNAT1 ZBTB1 PABPC3 HMGN5 CLU TMEM50A EIF5B TSLIG2 PFN2 NBPF14 BCLAF1 ANLN ARHGAP12 GDI2 YTHDF3 YBX1 WNK1 LARP1 MAP4 URI1 ITFG1 CHEK1 ULBP2 MTX2 RPRD1A ATXN2 GAPDH USP30 MKI67 EIF4A2 HNRNPA2B1 MED21 DPAGT1 MYO1B NFX1 AAAS NUMB NSD2 MAX PUS3 SEC31A RBMS3 UQCRQ EIF4G2 CHCHD3 FEN1 NCBP1 MELK ILF3 ACTB RESF1 MTDH PDLIM5 NCOA6 ZFP36L1 ACSL5 IDH3B CD68 CKLF NOL8 ACTN1 MBNL1 TMEM258 OGA PRUNE1 OPA1 ARL17B DHRS2 PKP4 GLG1 MRPS10 GTF3C5 ZMYM4 ATP5F1B C11orf24 CSNK2A1 NEDD4L HNRNPD SMC2 PABPC1 ZDHHC7 NASP RDH11 PPFIA1 LRRFIP2 RPSA JAKMIP2 SCAPER PCCB EWSR1
